Paper: PMC11543421 (part 1 of 3)
Gene lists read by software from the paper's tables and supplementary files (Rummagene). Names were converted to human gene symbols, whatever the organism studied; row order is not kept.

Column: DataSheet1.xlsx-DC_Cluster_Biomarkers-Cluster_1
Genes (1522): A3GALT2, AACS, ABCA3, ABCC6, ABHD13, ABHD17C, ACADS, ACOD1, ACOX2, ACP3, ACSL1, ACSL3, ACTN1, ADA2, ADAD2, ADAM18, ADAM19, ADAM8, ADAMTS13, ADAMTS2, ADAMTS5, ADAMTSL4, ADGRB3, ADGRF1, ADH6, ADIPOR1, ADORA2B, ADPRHL1, ADPRM, ADRA2B, AFF2, AGFG1, AGO4, AGPAT2, AGTR2, AGTRAP, AHRR, AKAP12, AKR1D1, ALDH2, ALKAL1, ALOX15B, ALPK2, ALX3, AMPH, AMZ1, ANGPTL4, ANK1, ANKHD1, ANKRD13B, ANKRD28, ANKRD33, ANKRD34A, ANKRD34C, ANKRD7, ANO9, ANPEP, ANTXR2, ANXA1, ANXA5, ANXA6, AOAH, AOC2, AP1S2, AP3S1, AP5B1, APELA, APLP2, APOBEC3A, APOBEC3B, APOL3, AQP2, AQP9, AREG, ARF1, ARFGAP3, ARHGAP10, ARHGAP39, ARHGDIG, ARHGEF10, ARHGEF40, ARID3B, ARID5A, ARL8B, ARMC3, ARMH1, ARSD, ARSG, ARSI, ASGR1, ASGR2, ASPH, ASPNAT, ATP12A, ATP13A3, ATP1B3, ATP2A1, ATP2A3, ATP2B1, ATP2B3, ATP5MGL, ATP6V0A4, ATP6V0D2, ATP6V1F, ATP6V1H, ATXN1, AZI2, AZU1, B3GAT2, B3GNT2, B3GNT5, B4GALT1, B4GALT5, BAAT, BACH1, BANF2, BASP1, BATF, BCAN, BCL2A1, BCL2L2, BCL2L2-PABPN1, BCL3, BCL6, BEND3, BFSP1, BICDL1, BLK, BLMH, BLOC1S2, BLOC1S3, BLVRB, BMP7, BNIP3L, BOLA2, BORCS8-MEF2B, BPI, BPIFC, BRI3, BRPF3, BRS3, BST1, BTBD19, BTG1, BZW1, C10orf90, C16orf78, C16orf96, C17orf107, C17orf67, C18orf32, C19orf25, C19orf38, C1RL, C21orf91, C22orf42, C2orf68, C5, C5orf58, C7orf33, C9orf43, C9orf72, CA13, CA3, CABP2, CABP5, CACNA2D4, CACNG6, CALHM5, CAMK2N2, CANT1, CAPN2, CAPN3, CAPN6, CARD16, CARD18, CASP4, CASR, CATIP, CATSPER1, CBLN3, CC2D1B, CCDC126, CCDC134, CCDC138, CCDC144A, CCDC149, CCDC157, CCDC159, CCDC18, CCDC200, CCDC27, CCDC66, CCDC69, CCDC71L, CCDC93, CCL20, CCL7, CCN1, CCNE2, CCNH, CCNO, CCR1, CCR2, CCRL2, CD163, CD1B, CD300C, CD300E, CD300LB, CD302, CD36, CD44, CD52, CD55, CD63, CD82, CD8B2, CD93, CD99, CDA, CDC42, CDCP1, CDH26, CDH3, CDK14, CDK5, CDKN2B, CDS1, CEACAM20, CEACAM4, CEBPB, CEBPE, CEMIP, CENPV, CEP162, CES1, CES2, CETP, CFAP100, CFAP126, CFAP161, CFAP276, CFAP43, CFAP96, CFAP97D2, CFAP99, CFB, CHEK1, CHI3L2, CHIC2, CHMP1B, CHMP2A, CHMP4B, CHRFAM7A, CHRNE, CHST15, CHST8, CILP2, CIMAP1B, CIMAP1C, CIMAP1D, CIMIP1, CISD3, CITED2, CKAP4, CLCA1, CLCN1, CLDND1, CLDND2, CLEC11A, CLEC12A, CLEC12B, CLEC2L, CLEC4A, CLEC4D, CLEC4E, CLEC4G, CLEC6A, CLIC1, CLMN, CMTM2, CMTM4, CNDP1, CNIH1, CNIH2, CNR1, CNTN1, COL17A1, COL24A1, COL4A3, COL5A3, COXFA4L3, CPD, CPEB3, CPLX2, CPN1, CPNE8, CPQ, CPVL, CR1, CRADD, CREG1, CRLF2, CRLS1, CRTAP, CRYGS, CSF2, CSF3R, CSGALNACT2, CSNK1A1L, CSTA, CT47B1, CTCFL, CTDP1, CTH, CTNNBL1, CTSA, CTSS, CUL1, CUTC, CWH43, CXCL1, CXCL2, CXCL3, CXCL5, CXCL6, CXCL8, CYB5D1, CYB5R2, CYB5R4, CYP19A1, CYP1B1, CYP26A1, CYP27B1, CYP2D6, CYP4F3, DAPL1, DCLK1, DCTN4, DCUN1D3, DDIAS, DDO, DDX49, DDX60L, DEFA4, DENND5A, DGAT2, DGKD, DHCR7, DHRS13, DLEU7, DLK1, DLX1, DMXL2, DNAAF1, DNAAF3, DNAH17, DNAH3, DNAH9, DNAI7, DNAJB13, DNTTIP2, DOK3, DPH3, DPT, DPYD, DPYS, DQX1, DRAM1, DRAXIN, DRGX, DRICH1, DSE, DTHD1, DTX4, DUSP16, DUSP6, DYDC1, DYNLT2, DYNLT4, DYSF, EAF1, EBF4, ECD, ECE1, ECEL1, ECHDC3, EDC4, EEF1AKMT4, EEIG2, EFHD2, EFL1, EGLN1, EHD1, EHD4, EIF1AY, EIF1B, EIF2D, EIF4E, EIF4E3, EIF5A2, ELAC1, ELK3, ELL2, ELOVL7, EMD, EMILIN2, EMILIN3, EML3, ENO3, ENPP6, ENTPD7, EOLA1, EPHA6, EPOR, EPSTI1, ERCC8, EREG, ERI1, ERLIN1, ERP29, ESPL1, ETF1, ETV2, ETV4, EVA1B, EVC, EVC2, EVI2A, EVI2B, EXTL3, F12, F2RL1, F3, F5, F8A1, F8A3, FAAH, FAAP24, FABP6, FAM107B, FAM124A, FAM131C, FAM135B, FAM151B, FAM177B, FAM186A, FAM186B, FAM227B, FAM228B, FAM234B, FAM240B, FAM24B, FAM86B1, FAM89A, FAM8A1, FAM90A26, FAM9B, FAR2, FASTKD3, FBN2, FBXL7, FBXW2, FCAR, FCER1G, FCER2, FCGR1A, FCN1, FCRLB, FEV, FGF8, FGFR1, FGFRL1, FH, FICD, FIGNL2, FITM1, FLNA, FMN1, FMO4, FMO5, FNDC3A, FNDC3B, FNTB, FOLR3, FOXB2, FOXD2, FOXF2, FOXK2, FPR1, FREM2, FRMD7, FRMPD1, FSIP1, FTH1, FTMT, FURIN, G0S2, GAB2, GABARAP, GABRA5, GABRQ, GAD1, GADD45A, GALNS, GALNT2, GALNT6, GAN, GAPDH, GAS7, GCA, GCLM, GCNT4, GDF7, GDPD5, GFI1, GFI1B, GGCT, GGT1, GINS4, GJB2, GJC2, GK, GK3, GK5, GLDC, GLIPR2, GLT1D1, GLUD2, GM2A, GMEB1, GMEB2, GMNC, GNAT1, GNB1L, GNG4, GP5, GPALPP1, GPAT4, GPCPD1, GPR141, GPR156, GPR173, GPR27, GPR31, GPR84, GPRC5A, GRID2IP, GRIN1, GRM1, GRM2, GRM6, GSTO1, GTF2H4, GTF2IRD2B, GUCA1A, GUK1, H1-2, H2AJ, H3C10, HAND2, HAS1, HAS3, HCAR2, HCCS, HCST, HDAC4, HEBP2, HELB, HESX1, HIF1A, HIGD1C, HIPK2, HK2, HLX, HMCN1, HMGA1, HNRNPH2, HOPX, HOXA5, HOXC10, HP, HPCAL1, HPR, HPSE, HRH2, HROB, HS6ST1, HSD11B2, HSD17B1, HSPA12A, HSPA13, HSPA5, HSPE1-MOB4, HYAL3, IAPP, ICAM3, IDO2, IER3, IFITM10, IFNGR2, IFT20, IFTAP, IGF2R, IGIP, IGSF11, IGSF23, IKBKE, IL10, IL11, IL17C, IL1A, IL1B, IL1R1, IL1R2, IL1RAP, IL1RN, IL23A, IL24, IL26, IL27, IL31RA, IL36R, IL6R, INPP5A, INS-IGF2, INSC, INSL3, INTS11, INVS, IQANK1, IQSEC1, IRAK1, IRAK2, ITGA5, ITGAM, ITGAV, ITGAX, ITGB2, ITPRIP, IVNS1ABP, JAKMIP3, JAML, JARID2, KATNAL2, KBTBD11, KCNB1, KCNE1, KCNJ15, KCNJ16, KCNK17, KCNK9, KCNMB4, KCNN4, KCNQ2, KCTD20, KDM6B, KDM7A, KIAA0319, KIAA0319L, KIF13A, KIF13B, KIF1A, KIF5A, KISS1R, KLHL13, KLHL21, KLHL29, KLHL33, KLHL36, KLHL4, KLK14, KLK6, KPTN, KREMEN1, KRT12, KRT23, KRT78, KRT80, KRTAP4-11, KRTAP4-12, KRTAP4-6, KYNU, LAMB3, LAT2, LATS2, LBX2, LCP1, LCP2, LDLR, LDLRAD1, LEKR1, LEMD3, LETM2, LGALS3, LGALS8, LGI4, LGR4, LHFPL2, LHFPL7, LHPP, LHX2, LILRA2, LILRA6, LIMK2, LIN7A, LINGO2, LIPN, LIPT2, LITAF, LIX1, LMNB1, LMNTD1, LMTK1, LMX1B, LONRF3, LOXHD1, LPCAT1, LPGAT1, LRG1, LRP12, LRR1, LRRC20, LRRC26, LRRC31, LRRC7, LRRC75A, LRRC8C, LRRIQ1, LRRK2, LY6G6C, LY6K, LY96, LYPD3, LYSET, LYZ, MAB21L1, MAB21L4, MAFA, MAFG, MAGEA10, MAMLD1, MAMSTR, MANF, MAP1LC3B, MAP1LC3B2, MAP2K1, MAP3K12, MAP3K13, MAP3K2, MAP3K20, MAP3K8, MAP3K9, MAP4K4, MAPK13, MAPK14, MAPK6, MAPKAPK2, MAPT, MARCKS, MARVELD1, MBLAC1, MBOAT7, MCEMP1, MCHR2, MDFIC2, MDGA1, MED16, MED18, MED30, MEFV, MEGF10, MEGF9, MELTF, MEMO1, METTL6, METTL9, MFNG, MFSD2A, MGAM, MGAM2, MGARP, MGST1, MID1IP1, MIMS2, MIOS, MKX, MMP19, MN1, MNDA, MOAP1, MOGAT1, MPHOSPH6, MPO, MPP1, MPP4, MPP7, MPZ, MROH1, MRPL28, MRPL38, MRPL45, MRPS18A, MRPS24, MS4A18, MSANTD3, MSANTD3-TMEFF1, MSC, MSL2, MSRB1, MT1F, MT3, MTA2, MTERF1, MTF1, MTHFD2L, MTMR11, MUC15, MUC19, MXD1, MYC, MYCBPAP, MYD88, MYH15, MYO7B, NAA80, NAALAD2, NAF1, NAMPT, NANOS3, NBPF19, NBPF20, NBPF9, NCAPH2, NCF2, NCR2, NCR3LG1, NDEL1, NDRG1, NDUFB9, NECAB1, NECTIN2, NEIL1, NEIL3, NETO2, NEURL2, NFE2, NFE2L3, NFKB1, NFKBIA, NHS, NIBAN2, NINJ1, NIPAL4, NISCH, NKX1-1, NKX2-8, NLRP11, NLRP12, NLRP3, NMUR2, NOC4L, NOD2, NODAL, NOMO2, NOP10, NOP2, NOTCH2, NOXRED1, NPC1, NR1I2, NRF1, NRG1, NRG4, NRGN, NRIP1, NRIP3, NRK, NRM, NSFL1C, NT5C3B, NTM, NTNG2, NTRK1, NTSR1, NTSR2, NUDT8, NUMB, NUP58, NUS1, OAF, OAT, OAZ3, OGFR, OGN, OLIG1, OLR1, OR11G2, OR2A5, OR2AT4, OR2B11, OR2L13, OR52N5, ORM1, OSCAR, OSM, OTC, OTX1, OXSM, OXSR1, P2RY11, P4HA2, PABPC3, PADI4, PAH, PAM16, PANK1, PANX1, PANX2, PAPLN, PBX4, PCBP3, PCDHA4, PCGF6, PCNX1, PCP4, PCSK5, PDE2A, PDE4A, PDE4B, PDE6H, PDILT, PDSS1, PECR, PEDS1, PEX1, PEX6, PFAS, PFKFB3, PGD, PGM3, PGS1, PHACTR1, PHF20L1, PHLDA1, PHLDA2, PHOSPHO1, PID1, PIGQ, PIK3R5, PIM3, PIWIL1, PJA1, PKD1L1, PKD2L2, PKHD1L1, PLA2G4F, PLA2G7, PLAUR, PLB1, PLBD1, PLCB1, PLCH2, PLCL1, PLCXD1, PLCXD3, PLD1, PLD5, PLD6, PLEKHF1, PLEKHN1, PLIN2, PLIN3, PLK5, PLP2, PLPPR2, PLSCR1, PMEPA1, PMM2, PMP22, PNKD, PNP, PNPLA1, PNPLA3, PNPLA8, PNRC1, POC1B, POLR1F, POLR3G, POMGNT2, POR, POTEF, POU5F2, POU6F2, PPARD, PPARG, PPIF, PPM1J, PPP1R14C, PPP1R1B, PPP1R27, PPP1R3B, PPP1R3F, PPP1R42, PRDM15, PRDM8, PRG4, PRH2, PRICKLE3, PRIMA1, PRKAG2, PRL, PRLR, PRNP, PROB1, PRODH2, PROK2, PROSER2, PRR20C, PRR22, PRR4, PRR5-ARHGAP8, PRSS12, PRSS27, PRSS3, PRSS51, PSG5, PSMA6, PSMB10, PSMD12, PSPH, PSTK, PSTPIP1, PTAFR, PTCHD4, PTGER2, PTGS2, PTK2B, PTK6, PTPN7, PTPRZ1, PTX3, PURB, PUS10, PXK, PXN, PYGL, PYM1, QPCT, QPCTL, QSOX1, QTGAL, RAB21, RAB31, RAB3D, RAB43, RAB5A, RAB6D, RAB9A, RABAC1, RABGEF1, RAD54B, RALGAPA1, RAPGEFL1, RASGEF1A, RASGRP4, RB1CC1, RBKS, RBM14-RBM4, RBM48, RBM7, RBMS1, RBP7, RDM1, REG1B, REP15, RETN, RETREG1, RFFL, RFLNB, RFTN2, RFX8, RGCC, RGPD1, RGPD2, RGS11, RGS17, RGS5, RHBDD2, RHBDL1, RHBDL3, RHOU, RHPN1, RILPL2, RIT1, RLN3, RNASE10, RNASE2, RNASE4, RNASEK, RNF182, RNF183, RNF19B, RNF215, RNF24, ROM1, RPL36A-HNRNPH2, RPP14, RPP40, RPTOR, RSPH6A, RTL3, RUFY4, RUNX1, RUSC2, S100A10, S100A12, S100A6, S100A8, S100A9, S100P, S1PR3, SAMSN1, SAP30, SAR1A, SASS6, SAXO4, SBK2, SBNO2, SC5D, SCG5, SCGN, SCN2B, SCN3B, SCN4A, SCPEP1, SCRG1, SCUBE1, SDC2, SDC4, SDCBP, SDF2, SDF2L1, SDHAF3, SEC14L2, SEC22B, SEC24A, SEL1L2, SELENOK, SELL, SEMA4B, SEMA4D, SEMA6B, SERAC1, SERPINA3, SERPINB1, SERPINB10, SERPINB2, SERPINB8, SERPIND1, SERPINE1, SESN2, SFN, SFR1, SFRP5, SGMS1, SGMS2, SH2D6, SH3BGRL3, SH3PXD2B, SHANK1, SHC4, SHKBP1, SHROOM3, SIGLEC12, SIGLEC14, SIGLEC5, SIPA1L1, SIRPB1, SIRPB2, SIRT4, SIX2, SKOR1, SLA, SLAMF1, SLC11A1, SLC12A9, SLC14A2, SLC16A10, SLC16A6, SLC18A2, SLC1A2, SLC22A1, SLC22A12, SLC22A13, SLC22A15, SLC22A16, SLC22A4, SLC24A3, SLC24A4, SLC25A15, SLC25A20, SLC25A37, SLC25A42, SLC25A53, SLC26A2, SLC26A3, SLC26A8, SLC2A14, SLC2A3, SLC35F1, SLC35F3, SLC36A4, SLC39A1, SLC39A8, SLC43A2, SLC44A1, SLC5A2, SLC68A1, SLC6A5, SLC7A11, SLC7A5, SLC9B1, SLCO1A2, SLCO4C1, SLCO5A1, SLX4, SMAD3, SMARCD3, SMCO2, SMIM18, SMIM22, SMIM29, SMIM3, SMIM9, SMN1, SMOX, SMPD2, SNAI1, SNAP25, SNTB1, SNX16, SNX21, SOD2, SOWAHC, SOX12, SPA17, SPACDR, SPAG5, SPAG9, SPATA3, SPDYA, SPEM3, SPHK1, SPINK1, SPRR2D, SPTBN2, SPTBN4, SQLE, SRC, SRGN, SRPX, SRRM5, SSTR2, SSTR3, ST3GAL2, ST6GALNAC5, STAR, STARD4, STARD6, STAT3, STEAP4, STK10, STK38L, STMN2, STON1, STOX1, STOX2, STRC, STX1A, SULF2, SULT1A1, SULT1B1, SUPT4H1, SURF2, SYN1, SYNJ2, TACR3, TALDO1, TAMM41, TAS1R1, TAS2R5, TBC1D14, TBC1D2, TBC1D22B, TBC1D24, TBC1D7, TBK1, TBL3, TBX19, TCAIM, TCEANC, TCEANC2, TCN2, TDP1, TDP2, TDRD9, TEDC2, TEKT1, TEKT5, TEKTIP1, TESMIN, TEX48, TFDP1, TFR2, TG, TGIF1, TGM4, THAP2, THBD, THBS1, THPO, TIMP1, TINAG, TKT, TLCD4, TLE2, TLE3, TLNRD1, TLR2, TLR4, TM4SF19, TM4SF20, TMCC3, TMED5, TMED7-TICAM2, TMEM106A, TMEM120A, TMEM132E, TMEM158, TMEM167A, TMEM175, TMEM176A, TMEM184C, TMEM210, TMEM217, TMEM221, TMEM38A, TMEM41B, TMEM45A, TMEM52B, TMEM71, TMEM89, TMEM91, TMUB1, TNFAIP3, TNFAIP6, TNFAIP8, TNFRSF1A, TNFRSF1B, TNFSF14, TNFSF8, TNIP1, TNIP3, TNNI1, TNNT1, TOM1, TOP1MT, TOP3B, TP53INP2, TPM4, TPRG1, TPRX1, TPSAB1, TPST1, TPTE, TRAF1, TRAF3IP2, TRAPPC6A, TRARG1, TREM1, TREML4, TRIM25, TRIM45, TRIM50, TRIM59, TRIM60, TRIM7, TRMT10A, TRMT44, TRMT5, TRMT6, TRPS1, TRPV6, TSACC, TSEN34, TSPAN19, TSPAN2, TSPEAR, TSPO, TTC31, TTC7A, TTLL10, TTYH1, TXN2, TXNDC2, TYRO3, UBALD2, UBAP1, UBE2D1, UBOX5, UBXN11, UBXN2B, UCHL1, UCK1, UGT2A1, ULBP1, UNC5A, UPB1, UPK1A, UPK2, UPP1, UQCRHL, USP10, USP15, USP26, USP3, USP9Y, VCAN, VEGFA, VGF, VIM, VMP1, VNN2, VPS16, VPS37B, VPS9D1, VRK2, VRTN, VSTM1, VSTM5, WASF1, WASHC2A, WDHD1, WDR25, WDR31, WDR49, WFDC8, WIPI1, WNT9A, WRAP53, WTAP, XTBD1, YIPF1, YIPF5, YIPF7, ZAR1L, ZBED11, ZBTB17, ZBTB22, ZBTB43, ZBTB47, ZBTB49, ZBTB5, ZBTB8B, ZC3H11D, ZC3H12A, ZC3H3, ZDHHC3, ZEB2, ZFC3H1, ZFP1, ZFP92, ZKSCAN2, ZNF138, ZNF143, ZNF169, ZNF18, ZNF182, ZNF20, ZNF281, ZNF300, ZNF318, ZNF319, ZNF331, ZNF350, ZNF385A, ZNF385C, ZNF407, ZNF415, ZNF429, ZNF438, ZNF445, ZNF454, ZNF467, ZNF485, ZNF487, ZNF491, ZNF497, ZNF525, ZNF526, ZNF547, ZNF573, ZNF615, ZNF623, ZNF628, ZNF684, ZNF692, ZNF697, ZNF71, ZNF711, ZNF736, ZNF737, ZNF761, ZNF771, ZNF782, ZNF79, ZNRF2, ZP3, ZRSR2, ZSWIM5

Column: DataSheet1.xlsx-DC_Cluster_Biomarkers-Cluster_3
Genes (1688): ABCB11, ABCC3, ABHD10, ABHD5, ABI3, ABRACL, ACAA2, ACKR3, ACOD1, ACOT7, ACOT9, ACR, ACSF2, ACSL4, ACTL6B, ACTL8, ACTR6, ACVR1C, ADA, ADAM17, ADAMTSL5, ADAP1, ADAT1, ADCY1, ADD2, ADGRE1, ADGRE2, ADGRE5, ADGRF3, ADISSP, ADNP2, ADPRS, ADSS1, AGMAT, AGPAT3, AHCTF1, AHSA1, AIF1, AIP, AJAP1, AK1, AKAP11, AKIRIN2, AKR1C8, ALDH3B1, ALDH4A1, ALDH8A1, ALDOA, ALG1L2, ALOXE3, ALX4, AMACR, AMDHD2, AMIGO2, AMOT, AMPD2, ANGEL1, ANKLE1, ANKMY2, ANKRD13A, ANKRD13D, AP5S1, AP5Z1, APBA3, APC, APH1B, APLN, APOM, ARAF, ARFGEF2, ARG2, ARHGAP1, ARHGAP27, ARHGAP28, ARHGAP30, ARHGDIB, ARL14EPL, ARL4A, ARL4D, ARL6IP5, ARRB1, ARRDC2, ASAH1, ASPHD2, ASTL, ATAD1, ATAD3A, ATG16L2, ATG2A, ATG3, ATL1, ATOSB, ATP11A, ATP1A1, ATP1A3, ATP7A, AZIN1, B3GAT1, B4GALNT4, B4GALT5, B9D1, B9D2, BAALC, BAG3, BAZ2A, BBC3, BCL2A1, BCLAF3, BEGAIN, BEST4, BEX1, BID, BIN2, BIRC3, BKGD, BLM, BLOC1S1, BLOC1S4, BLTP3A, BLVRA, BMAL1, BRCA2, BRI3BP, BRICD5, BTK, BTN3A1, BTN3A2, BYSL, C10orf105, C10orf143, C11orf21, C11orf71, C12orf43, C12orf76, C13orf42, C16orf54, C16orf95, C19orf38, C1GALT1, C1GALT1C1, C1QL3, C1orf174, C1orf226, C1orf53, C1orf94, C2CD5, C2orf92, C4orf33, C5AR1, C5AR2, C5orf47, C6orf62, C7orf25, C7orf57, C8orf76, C9orf153, C9orf78, CA2, CABP4, CABP7, CACNA1E, CACYBP, CALHM3, CALHM6, CALM2, CALML4, CAMK1, CAMKK1, CAMKK2, CAPN10, CAPNS1, CAPS2, CARD16, CARHSP1, CASP10, CASP3, CASP5, CASP7, CASP8, CASP9, CBFA2T3, CBX4, CBX7, CCDC102B, CCDC117, CCDC120, CCDC13, CCDC15, CCDC154, CCDC163, CCDC172, CCDC184, CCDC186, CCDC187, CCDC191, CCDC68, CCDC88C, CCER2, CCL13, CCL23, CCL24, CCL26, CCM2, CCN4, CCND3, CCNG2, CCRL2, CCSAP, CCT4, CCZ1, CCZ1B, CD101, CD244, CD300A, CD300LF, CD300LG, CD37, CD47, CD48, CD52, CD7, CD79B, CD86, CDADC1, CDC20, CDC34, CDC42BPG, CDC42EP3, CDC42SE1, CDH11, CDH23, CDIP1, CDK2AP2, CDK9, CDKL2, CDKL3, CDKL5, CDKN1B, CDKN1C, CDKN2D, CDV3, CDX1, CDYL2, CEACAM3, CELA1, CELF2, CENPC, CEP135, CEP15, CEP19, CEP95, CERKL, CETP, CFAP184, CFAP45, CFAP53, CFAP65, CFAP90, CFAP97D2, CFD, CFLAR, CFP, CGAS, CGRRF1, CHADL, CHAT, CHCHD10, CHCHD5, CHCHD7, CHD1, CHML, CHORDC1, CHRAC1, CHRNA4, CHRNB1, CHRNB4, CHST15, CHST2, CHST7, CHSY1, CHTF8, CHURC1, CIAO2B, CIPC, CKS1B, CLCA4, CLCF1, CLCN2, CLDN12, CLDN15, CLEC19A, CLEC2B, CLEC4M, CLIP4, CLK1, CLN5, CLP1, CLSTN2, CLTB, CMA1, CMPK2, CMTM6, CMTR2, CNBD2, CNEP1R1, CNOT6L, CNST, CNTNAP3C, COIL, COLEC10, COMTD1, COPS7B, COQ2, CORO1A, CORO2A, COTL1, COX10, COX15, COX17, CPA3, CPB1, CPEB2, CPNE5, CPPED1, CPT2, CRAMP1, CRAT, CRIP1, CRISP3, CRLF3, CRNKL1, CSK, CSTF2T, CTNND2, CTSC, CTSS, CUL7, CUX1, CXCL13, CXCL16, CXCR4, CXCR5, CXCR6, CYB561, CYB5A, CYFIP2, CYLD, CYP26B1, CYP4F22, CYRIA, CYSLTR1, CYSLTR2, CYTH3, CYTIP, DAG1, DAGLA, DAPK1, DBF4, DBP, DCD, DCLRE1C, DDI2, DDT, DDTL, DDX27, DDX28, DDX60, DEDD2, DELE1, DENND10, DENND6A, DGCR6, DGCR8, DGKG, DHODH, DHX34, DHX40, DHX58, DIO1, DISP3, DKK1, DKKL1, DLD, DLST, DLX3, DMAC2L, DMWD, DNAAF1, DNAAF11, DNAAF5, DNAJA1, DNAJA4, DNAJB1, DNAJB6, DNASE1L1, DNMBP, DNTT, DOCK2, DOCK5, DOK2, DPEP2, DPP3, DPPA2, DRAP1, DRD4, DTD1, DTNB, DTX3L, DUS2, DUSP1, DUSP5, DUSP7, DUSP8, DYNC1LI1, E2F3, E2F6, E4F1, EAF2, EAPP, EEF1AKMT4, EEF1E1, EEFSEC, EFCAB9, EGF, EGLN2, EHHADH, EID2B, EIF1, EIF3A, EIF4E2, EIF4EBP2, EIF5A2, EIF5AL1, ELANE, ELF1, ELF4, ELMOD3, ELOVL3, EMP3, ENKUR, ENTPD8, ENY2, EP400, EPHX3, EPHX4, EPYC, ERAP2, ERCC6, ERFE, ERLN, ESM1, ESPNL, ESRRA, ESS2, ESYT3, ETNPPL, ETS2, EVI2B, EVL, EXOC8, EXT1, FAM110A, FAM117B, FAM120A, FAM120AOS, FAM161A, FAM180B, FAM199X, FAM20A, FAM20B, FAM220A, FAM32A, FAM53A, FAM76B, FAM89B, FAM9C, FANCF, FANCI, FAS, FASLG, FASTKD3, FBP1, FBXL18, FBXL3, FBXL6, FBXO15, FBXO25, FBXO28, FBXO33, FBXO41, FBXO43, FBXW7, FCGR3A, FCGR3B, FCHO1, FCN2, FCRL3, FEM1C, FFAR1, FFAR2, FFAR3, FGD3, FGF10, FGFR3, FGFRL1, FGL2, FGR, FKBP4, FLACC1, FLT3LG, FLVCR2, FNDC10, FOLR1, FOXK1, FPR2, FRAT1, FRAT2, FRMD6, FRMD8, FSAF1, FSIP2, FST, FUT4, FXYD2, FYN, FZD1, FZD5, G3BP2, G6PC2, GABARAPL1, GABPB2, GABRA4, GABRR2, GALNT10, GALNT14, GBP1, GBP2, GBP4, GBP5, GBP7, GCGR, GCH1, GDAP1, GDPGP1, GEMIN8, GIMAP2, GLB1L3, GMFG, GMPR2, GNAT2, GNB2, GNG2, GNGT2, GNL2, GNMT, GNS, GOLGA5, GOLM1, GPA33, GPBAR1, GPER1, GPN2, GPR153, GPR174, GPR35, GPR42, GPR63, GPR75-ASB3, GPS1, GRINA, GRK2, GRK3, GRK6, GRPEL1, GSPT1, GSTA4, GTF3C4, GTPBP1, GTPBP10, GUCA2B, GUCD1, GUCY1B1, GZF1, GZMM, H2AC15, H2AC25, H2AC6, H2BC5, H4C11, HAGH, HAL, HAPLN1, HARS2, HAUS2, HAUS8, HCAR3, HCCS, HCK, HDAC5, HDAC6, HDIP1, HDX, HECA, HEG1, HELZ2, HENMT1, HERC3, HERPUD2, HES4, HEXIM1, HEXIM2, HIC1, HIF1AN, HK3, HLA-E, HMG20B, HMGB3, HMOX1, HOGA1, HOXA1, HOXA4, HOXB7, HPN, HPS3, HS1BP3, HS3ST3B1, HS6ST2, HSBP1, HSD11B1L, HSDL1, HSH2D, HSP90AA1, HSP90AB1, HSPA1A, HSPA4, HSPA8, HSPB1, HSPBP1, HSPD1, HSPE1, HSPH1, HYCC1, HYCC2, HYLS1, ICAM2, ICAM4, IFFO2, IFI30, IFIH1, IFIT2, IFIT3, IFITM1, IFITM2, IFITM3, IFT22, IFT57, IFT88, IGSF9, IKZF5, IL10RA, IL16, IL21R, IL23R, IL3RA, ILDR1, ILRUN, IMP3, IMPA2, IMPDH1, INIP, INPP5K, INSR, INTS1, IQCC, IQCE, IRAG2, IRAK3, IRF1, IRF7, IRS2, ISG15, ISG20, ISL2, ITGA4, ITGAL, ITIH2, ITIH4, ITM2B, ITPKB, ITPRID2, ITSN2, JADE2, JMJD4, JMY, JPT1, JUND, JUP, KAT5, KAZALD1, KBTBD4, KBTBD8, KCNA2, KCNAB2, KCNE5, KCNH3, KCNJ2, KCNK1, KCNK12, KCTD11, KCTD21, KCTD5, KDM1B, KDM3A, KHNYN, KIAA0513, KIAA0930, KIAA1143, KIF14, KIF21B, KIF25, KIFC1, KLF1, KLF11, KLF13, KLF3, KLHDC8A, KLHDC8B, KLHL15, KLHL28, KLLN, KMO, KNDC1, KRAS, KREMEN2, KRIT1, KRT84, KRTAP5-1, KRTCAP2, KTI12, L1TD1, LAIR2, LAMTOR3, LARP1, LBHD1, LCA5L, LCLAT1, LEMD2, LENG1, LFNG, LGALS9, LGI2, LHX5, LIG4, LILRA1, LILRA2, LILRA4, LILRA5, LILRB1, LILRB2, LIMD1, LIMS1, LKAAEAR1, LMO2, LONRF1, LPAR2, LPCAT1, LPCAT3, LPIN2, LRFN3, LRRC25, LRRC3, LRRC37A, LRRC57, LRRC75B, LRRC8B, LRRC8D, LRRFIP1, LRSAM1, LRTM3, LSM12, LSM7, LST1, LTA, LTA4H, LTB, LY6E, LYAR, LYL1, LYLDT1, LYN, LYNX1, LYPD2, LYST, MACIR, MADD, MAFB, MAFK, MAGIX, MAGT1, MAK, MAN1B1, MAN2A2, MAP1LC3C, MAP3K1, MAP4K2, MAP6, MAP7D2, MAPK7, MAPK8IP1, MAPKAPK3, MAPRE2, MARK2, MARK4, MASTL, MB, MBD2, MBLAC2, MBNL3, MC1R, MCOLN1, MDM2, MED17, MEFV, MESP1, MESP2, METTL23, METTL8, MFN2, MFSD12, MGAT1, MGAT2, MINDY1, MINDY3, MINPP1, MIS18BP1, MKRN1, MLC1, MLIP, MLX, MMGT1, MMP17, MMP24OS, MNT, MOB3A, MOB3C, MOCS3, MON1A, MON1B, MOV10, MPC1, MPLKIP, MPV17L2, MR1, MRGPRE, MROH2B, MRPL18, MRPL32, MRPL37, MRPL40, MRPS17, MRPS35, MRPS6, MRRF, MS4A14, MS4A4A, MS4A7, MT1H, MT1HL1, MT2A, MTG1, MTHFR, MTHFS, MTMR10, MTMR11, MTMR6, MTO1, MTPN, MTRF1L, MTRR, MTSS1, MUC12, MUC2, MUS81, MX2, MXI1, MYADM, MYBL1, MYBPC3, MYD88, MYG1, MYLK3, MYNN, MYO15A, MYO1G, MYOM3, MYPN, MZT1, NAA16, NAA80, NAAA, NAB1, NACA, NACA2, NACC2, NADK, NAMPT, NAP1L1, NAPG, NAT14, NAT9, NBEAL2, NBN, NBPF1, NBPF11, NBPF14, NCAPD3, NCKAP1L, NCOA2, NCOA4, NCR3, NECAB3, NECAP2, NECTIN1, NEDD1, NEDD9, NEFH, NEU1, NEURL1, NFAM1, NFATC1, NFKB2, NFKBIZ, NFYC, NGFR, NHERF1, NIN, NINJ1, NIPA2, NKTR, NKX2-1, NKX6-1, NLRC4, NLRP10, NLRP6, NMRK1, NOCT, NOL4L, NOTCH2, NPHP4, NPL, NR1D1, NR1D2, NR4A1, NR5A1, NRARP, NRBF2, NSMF, NTAN1, NTMT1, NTRK3, NTSR2, NUAK2, NUBPL, NUDC, NUDT15, NUDT18, NUDT22, NUDT7, NUMBL, NXF1, NXT1, OAS1, OAS2, OASL, OCEL1, ODC1, OGDH, OLAH, OLIG1, OPN3, OR1D2, OR1L8, OR4F17, OR4N2, OR6J1, OR7A17, ORAI1, ORC6, OSER1, OSGIN1, OSR2, OSTF1, OTOR, OTUB1, OTUD1, P2RX1, P2RX3, P2RY1, P2RY10, P2RY2, P4HA1, PABPC4, PABPN1L, PACS1, PAEP, PAG1, PAIP2, PAOX, PAPSS2, PAQR3, PAQR4, PARP11, PARP12, PBDC1, PBOV1, PCDH12, PCGF5, PCK2, PDCD4, PDCL, PDE8B, PDLIM5, PDP1, PDPK1, PEAK3, PECAM1, PEDS1, PEG3, PELI1, PELI3, PEX12, PEX16, PEX7, PFKFB1, PFKFB4, PGA5, PGBD1, PGK1, PGLYRP2, PHC2, PHF12, PHF19, PHF20, PHF6, PHGR1, PHLPP2, PHTF2, PHYH, PI4K2B, PIERCE1, PIERCE2, PIEZO1, PIGA, PIH1D2, PIK3AP1, PILRA, PILRB, PIM1, PIM2, PIP, PIP4K2A, PITPNM1, PITX1, PIWIL4, PKN1, PKP2, PLAAT2, PLAAT4, PLAC8, PLCXD2, PLEKHA2, PLEKHG3, PLEKHM1, PLPPR4, PMAIP1, PNMA1, PNMA3, POGK, POGLUT2, POLE4, POLH, POLR2A, POLR2G, POLR2J2, PON3, POP5, POU2AF3, POU2F2, POU4F1, PPCDC, PPFIA3, PPFIBP2, PPM1F, PPM1L, PPP1CA, PPP1R17, PPP1R21, PPP1R3D, PPP1R3G, PPP1R9B, PPP4R4, PRADC1, PRAG1, PRAM1, PRDM4, PRDM9, PRKACA, PRKAR2B, PRKCB, PRMT2IP, PRND, PROSER2, PRPF31, PRPF38B, PRR13, PRR5, PRR7, PRSS2, PSEN1, PSKH1, PSMB1, PSMB9, PTCD1, PTGDR2, PTGER4, PTGES, PTGES3, PTP4A2, PTP4A3, PTPN13, PTPN18, PTPN6, PTPRC, PUSL1, PWWP2B, PXMP4, PYROXD1, R3HDM2, RAB10, RAB17, RAB24, RAB29, RAB33A, RAB37, RAB3A, RAB4B, RAB9B, RABGAP1L, RABL2B, RAC2, RAD18, RAE1, RAI1, RALB, RALGPS2, RAMAC, RANGAP1, RAP1B, RAP1GAP2, RAP2C, RAPGEF1, RARA, RASAL3, RASGEF1B, RASGRP2, RASL11B, RASSF5, RBBP8, RBFA, RBM11, RBM27, RBM4B, REC8, RECK, RECQL5, RELL2, RELT, REM1, RET, RETREG1, RETREG2, RETREG3, RFK, RFTN1, RFX1, RGL4, RGPD4, RGPD5, RGS18, RGS19, RGS21, RHBDD3, RHOC, RHOF, RHOG, RHOQ, RICTOR, RIMOC1, RIN1, RIN2, RIN3, RINL, RIOK2, RIOK3, RIPK2, RIPOR2, RITA1, RLIG1, RMC1, RMI2, RNASEL, RNF103, RNF112, RNF114, RNF122, RNF123, RNF126, RNF128, RNF144B, RNF149, RNF167, RNF223, RNH1, RNPC3, RNPEP, RNPEPL1, RP2, RPA4, RPEL1, RPH3A, RPP25, RPS19, RRAGD, RRAS, RRM1, RRN3, RRP12, RRP8, RRS1, RSAD1, RSBN1L, RTL8C, RUMY3, RUNDC3A, RUNX3, RXRA, RYBP, S100A4, S100Z, S1PR4, SALL4, SAMD9, SAP18, SARAF, SARS2, SART3, SAT1, SAV1, SAXO5, SAXO6, SCAND1, SCART1, SCGB1D2, SCGB3A1, SCGB3A2, SCIMP, SCLT1, SCN2A, SCRN1, SCTR, SEC14L1, SEC61A2, SECTM1, SELPLG, SENP8, SERP1, SERPINA1, SERPINA4, SESTD1, SETBP1, SETX, SEZ6, SFMBT2, SFT2D1, SFT2D3, SFTPB, SFTPD, SFXN2, SGTB, SH2D1B, SH2D3C, SH3BP2, SHH, SHISA4, SHISA5, SIAH2, SIDT2, SIGLEC10, SIM2, SIRPB1, SIRT1, SIRT7, SKIL, SLAMF7, SLC12A7, SLC12A8, SLC15A2, SLC15A4, SLC16A7, SLC18A1, SLC19A3, SLC22A14, SLC24A4, SLC25A1, SLC25A22, SLC25A30, SLC25A32, SLC25A40, SLC25A42, SLC25A45, SLC25A6, SLC2A6, SLC31A2, SLC35A1, SLC35E3, SLC39A6, SLC43A2, SLC44A2, SLC47A1, SLC49A4, SLC51B, SLC5A10, SLC5A12, SLC5A9, SLC6A13, SLC6A7, SLC7A13, SLC7A7, SLC8B1, SLC9A8, SLC9C2, SLFN5, SLITRK1, SLITRK3, SMAD2, SMAD7, SMAP2, SMARCA5, SMCHD1, SMCR8, SMIM31, SMPDL3A, SMYD4, SNAP23, SNAP29, SNAPC3, SNN, SNX10, SNX14, SNX18, SNX20, SNX21, SNX5, SNX9, SOD1, SOX15, SOX2, SP110, SP140, SPATA13, SPATA24, SPATA31H1, SPATA6, SPDYE6, SPG11, SPI1, SPIN4, SPINK6, SPINK9, SPN, SPO11, SPRYD3, SRBD1, SRCIN1, SRD5A1, SRI, SRSF5, SSBP4, SSH2, SSNA1, SSX2IP, ST20-MTHFS, ST3GAL1, ST3GAL5, ST6GALNAC2, STAC3, STAT4, STAT5A, STIL, STIM1, STIMATE-MUSTN1, STIP1, STK17B, STK26, STMP1, STRIT1, STX11, STXBP2, STXBP3, SULT1B1, SULT1C2, SULT1C4, SUMO4, SUN2, SUSD1, SYN1, SYNJ1, SYT12, SYT17, SYTL1, SZRD1, TACC1, TADA3, TAF1A, TAF1B, TAF2, TAF5L, TAGAP, TANGO2, TAOK3, TARS3, TBC1D10C, TBC1D25, TBC1D8, TBCB, TBCC, TCEAL5, TCERG1L, TCF7L2, TCIRG1, TCOF1, TCP1, TCTA, TDRD1, TDRKH, TECPR1, TECR, TEDC1, TENT5A, TENT5B, TESC, TESK2, TFF1, THAP11, THAP9, THOC5, THRA, TIAM2, TICAM1, TIGAR, TIGD3, TIGD5, TIGD7, TIMCC, TLE4, TLR8, TLX1, TM2D3, TMBIM4, TMC6, TMC8, TMEM102, TMEM11, TMEM115, TMEM125, TMEM138, TMEM160, TMEM170B, TMEM191B, TMEM191C, TMEM234, TMEM250, TMEM35A, TMEM63C, TMEM67, TMEM79, TMPO, TMSB4X, TMT1B, TMX4, TNF, TNFRSF14, TNFRSF8, TNFSF10, TNFSF13B, TNK2, TNNI2, TOB1, TOP3A, TOR4A, TP53INP1, TP53INP2, TP53TG5, TPM3, TPO, TPPP3, TPRN, TRAF3IP3, TRAF4, TRAF6, TRAM1L1, TRAPPC14, TREML2, TRH, TRIB3, TRIM11, TRIM13, TRIM14, TRIM26, TRIM32, TRIM37, TRIM5, TRIM66, TRIM69, TRIM8, TRIQK, TRMT10C, TRMT61A, TRNP1, TRPM1, TSC22D3, TSC22D4, TSLIG2, TSN, TSNAXIP1, TSPAN11, TSPAN14, TSPAN32, TSPYL1, TSPYL2, TSTD1, TSTD2, TTC9, TTPAL, TTYH1, TTYH2, TTYH3, TUBA1A, TUBA4A, TUBA4B, TUBB2A, TUBG1, TUT7, TXNDC11, TXNDC9, TZMP1, UBAP1L, UBASH3B, UBB, UBE2B, UBE2D1, UBE2F, UBE2J1, UBE2R2, UBE3D, UBQLN2, UBTD1, UCN3, UGT2B11, UHMK1, ULK1, ULK2, UMODL1, UNC119, UNC5CL, UPRT, UQCC4, UQCRB, USP42, VASP, VAV1, VCL, VCPIP1, VDR, VIPR1, VMA22, VMAC, VMO1, VNN1, VPS33A, VPS35, VPS37C, VPS4B, VSIR, VTCN1, VTI1B, VTN, WAC, WARS1, WAS, WBP1L, WDR11, WDR73, WDR82, WDR86, WNT7B, WSB1, XK, XKR7, XKR8, XPC, XPNPEP2, XRCC2, XYLB, YBX1, YEATS4, YPEL1, YPEL5, YRDC, YWHAQ, YWHAZ, ZBTB11, ZBTB18, ZBTB33, ZBTB4, ZBTB7A, ZC3HAV1, ZDHHC1, ZDHHC19, ZDHHC20, ZDHHC7, ZFAND2A, ZFAND5, ZFP57, ZG16B, ZGLP1, ZGRF1, ZMYND12, ZNF10, ZNF106, ZNF124, ZNF136, ZNF19, ZNF215, ZNF24, ZNF25, ZNF260, ZNF280C, ZNF322, ZNF324, ZNF367, ZNF414, ZNF430, ZNF440, ZNF469, ZNF518B, ZNF552, ZNF578, ZNF581, ZNF595, ZNF598, ZNF620, ZNF622, ZNF669, ZNF672, ZNF687, ZNF688, ZNF695, ZNF703, ZNF706, ZNF750, ZNF764, ZNF765, ZNF784, ZNF791, ZNF813, ZNF835, ZNF852, ZNF878, ZNF92, ZNF93, ZNHIT2, ZPR1, ZSCAN16, ZSCAN20, ZSCAN25, ZSWIM1, ZWILCH
